Paper: PMC10841460
Gene lists read by software from the paper's tables and supplementary files (Rummagene). Names were converted to human gene symbols, whatever the organism studied; row order is not kept.

Column: v319.xml-Table_1-Name
Genes (13): ASPN, BGN, CHAD, CHADL, ECM2, EPYC, FMOD, KERA, OGN, OMD, PODNL1, PRELP, TSKU
